Source: Rummagene, which extracts columns of genes from supplementary tables. Genes are given as human symbols even where the study used another organism, and not in the table's order.

Genes (14): ADORA1, ADORA2A, ADORA2B, ADORA3, P2RY1, P2RY10, P2RY11, P2RY12, P2RY13, P2RY14, P2RY2, P2RY4, P2RY6, P2RY8
Column: 10571_2020_1002_MOESM1_ESM.docx-0-Name
Caption: Electronic supplementary material 1 (DOCX 3166 kb)

Paper: PMC8159800
